Paper: PMC11657210
Source: Rummagene, which extracts columns of genes from supplementary tables. Genes are given as human symbols even where the study used another organism, and not in the table's order.

Column: 12885_2024_Article_13280.nxml-Table_1-Cavins_binding_proteins
Genes (8): AKAP12 EGFR FHL2 LIPE NNMT S100A10 TRIM72 TTF1
